Paper: PMC8298514 (part 5 of 8)
Source: Rummagene, which extracts columns of genes from supplementary tables. Genes are given as human symbols even where the study used another organism, and not in the table's order.

Column: 41467_2021_24813_MOESM10_ESM.xlsx-Group_3-SYMBOL
Caption: H3K27ac level in an EHD3 enhancer was highly correlated with its expression (r = 0.**8**)  Supplementary Data 8
Genes (1070): A4GALT, ABCA1, ABCD1, ABCG1, ABHD12, ABHD17C, ABL2, ABLIM2, ABT1, ABTB2, ACADVL, ACHE, ACKR3, ACSL3, ACVR1, ACVR2A, ADAM10, ADAM12, ADAM17, ADAM19, ADAMDEC1, ADAMTS14, ADAMTS6, ADAMTSL1, ADAT2, ADCY5, ADCY6, ADORA2A, AFG2A, AGGF1, AGK, AGO2, AGPAT5, AIM2, AK2, AKAP11, AKAP13, AKIRIN2, ALDH3B2, ALDH5A1, ALOX5, ALPK1, ALPK3, AMPD3, ANAPC1, ANAPC10, ANAPC16, ANAPC7, ANK2, ANKMY1, ANKRD13A, ANKRD26, ANKRD44, ANXA2, ANXA4, ANXA6, AOC1, APBB1IP, APLP2, APMAP, APOBEC3B, APP, ARAP3, ARHGAP12, ARHGAP15, ARHGAP18, ARHGAP22, ARHGAP23, ARHGAP25, ARHGAP26, ARHGAP27, ARHGAP6, ARHGDIB, ARID1A, ARL4C, ARL6IP1, ARMC7, ARRDC4, ARTN, ASB13, ASB7, ASCL2, ASF1B, ASMTL, ATF5, ATF6, ATF7IP2, ATG14, ATG16L1, ATOX1, ATP12A, ATP1B1, ATP1B3, ATP2A3, ATP6V0C, ATP6V0E2, ATP6V1B2, ATP6V1C2, ATXN7L1, AUTS2, B3GNT7, B4GALNT3, B4GALT5, BAIAP2L1, BCAS1, BCAT2, BCKDK, BCL11A, BCL2, BCL2A1, BCL2L11, BCL6, BCL7A, BCOR, BDH1, BET1, BIN2, BLTP1, BLTP3A, BOD1L1, BTBD3, C17orf67, C1QTNF3, C1QTNF6, C5AR2, C7orf25, CA11, CA12, CACNA1C, CALHM2, CAMK1D, CAMK4, CAMTA1, CAP1, CAPG, CAPN13, CARD10, CARD11, CASP8, CASS4, CCBE1, CCDC102B, CCDC112, CCDC146, CCDC152, CCDC170, CCDC80, CCL18, CCL3, CCL5, CCN4, CCND2, CCND3, CCR1, CCR2, CCR6, CCSER1, CD14, CD180, CD2, CD300A, CD300LB, CD37, CD38, CD46, CD6, CD72, CD83, CD84, CDC42BPA, CDC42EP3, CDC6, CDCA7L, CDCA8, CDH26, CDH5, CDH8, CDK18, CDK5R1, CDKAL1, CEBPA, CEBPB, CECR2, CELF2, CEP68, CFAP20DC, CHLSN, CHML, CHST15, CHST2, CHSY1, CIAO2A, CLDN23, CLDN3, CLDN4, CLEC16A, CLIC4, CLMP, CMTM7, CNDP2, CNIH3, CNOT2, CNST, COL23A1, COL28A1, COL4A1, COL8A2, COLGALT2, COMMD7, COPS8, COX7C, CPT1A, CRADD, CREB1, CRTC1, CSGALNACT1, CSGALNACT2, CSK, CSRNP2, CST7, CTNNB1, CTSB, CTSC, CUX1, CXCL13, CXCR4, CXCR5, CYB561, CYBB, CYFIP2, CYP26B1, CYP2S1, CYRIA, CYRIB, CYTH1, CYTH4, CYTIP, DAP3, DARS1, DCUN1D4, DDR1, DDR2, DDX18, DEGS1, DEK, DENND1B, DENND3, DHRS12, DHRS3, DIP2B, DMP1, DMRTA1, DNAAF10, DNAAF9, DNAH14, DNAH17, DNMT3B, DOCK2, DOCK4, DSE, DSEL, DTNB, DUSP10, DUSP16, DUSP4, DYNC1I1, E2F8, EBF1, EDAR, EDARADD, EED, EFNA5, EGR1, EI24, EID3, EIF3C, EIF3CL, EIF3H, EIF5, ELMO1, EML5, EMP2, EN1, ENPEP, EPB41L3, EPCAM, ERBB3, ERMP1, ERRFI1, ESCO1, ETS1, ETV6, EVI2B, EXOC7, EZH2, F2RL3, FADS2, FAM107B, FAM110C, FAM117B, FAM13B, FAM78A, FANK1, FAT2, FBLIM1, FBLN7, FBXO46, FCGBP, FCGR2A, FERMT1, FGD3, FGD5, FGF13, FGFR2, FIBIN, FKBP5, FMOD, FNBP1, FNDC1, FNDC3A, FNDC3B, FNIP2, FOS, FOXE1, FOXK1, FOXL1, FOXN1, FOXN3, FOXO1, FOXP1, FOXQ1, FPR3, FRK, FRMD3, FRMD4A, FYCO1, FYN, GAB2, GADD45G, GAL, GALM, GALNT2, GALNT3, GAS7, GBE1, GBP1, GCFC2, GCNT3, GDF15, GDPD5, GEMIN6, GFI1, GFOD1, GINS3, GLCCI1, GLI2, GMDS, GMPR, GNA13, GOLGA1, GOLPH3, GORAB, GPBP1, GPCPD1, GPI, GPR132, GPR137B, GPR155, GPR35, GPR37L1, GPR68, GPRIN3, GRAMD1B, GRB10, GREM1, GRHPR, GRIN2D, GSAP, GSN, GSS, GYPC, H3C14, H4C14, HAPSTR1, HAVCR2, HCAR2, HDAC4, HHEX, HIBADH, HINT1, HIRA, HIVEP1, HIVEP3, HK2, HLA-DRA, HMCN1, HMOX2, HNRNPH2, HNRNPL, HOXC6, HOXC9, HOXD11, HPCAL1, HS3ST1, HS3ST3A1, HS6ST1, HSBP1, HSPA8, HSPBAP1, ICA1, ICAM2, ICOS, ICOSLG, ID2, IDO1, IER5, IER5L, IFNAR2, IFNGR2, IGF2BP3, IGSF1, IKZF1, IKZF2, IL10RB, IL12RB1, IL16, IL1R1, IL1RN, IL2RA, IL2RB, IL33, IL4I1, IL6R, ILDR1, ING1, INHBA, INPP4A, INPP5D, INPP5F, INSIG2, IQGAP3, IQSEC1, IRF2, IRF2BPL, ITGAE, ITGAV, ITGB1, ITGB6, ITIH5, ITK, JARID2, KANSL3, KAZALD1, KAZN, KCMF1, KCNK1, KCNMA1, KCTD18, KDM4B, KDM4C, KHDRBS3, KIAA0040, KIAA0930, KIAA1614, KIAA1671, KIAA1755, KICS2, KIF21B, KIF22, KIFC1, KIFC3, KLF6, KLHL29, KLHL3, KLHL6, KMO, KRABD4, KRT8, KRT80, KRTDAP, KYNU, LACTB, LAMA2, LAMA3, LAPTM5, LASP1, LASP1NB, LCLAT1, LCORL, LCP1, LDB2, LDLRAD4, LHPP, LIFR, LIME1, LIMK1, LIMS1, LITAF, LMNB1, LOXL1, LPCAT1, LPP, LRIG1, LRP1, LRPAP1, LRRC20, LRRC4B, LRRFIP1, LRRK1, LSM6, LTBP1, LUC7L, LY86, LYN, LYST, MACF1, MAFB, MAFK, MAGI3, MAN1A1, MANEA, MAP2K2, MAP3K10, MAP3K13, MAP3K7CL, MAP3K8, MAP4, MAP4K4, MAPK10, MAPKAPK2, MARK1, MARS2, MBNL1, MBP, MCF2L, MCM3, MCTP1, MDFIC, MDH1, MECOM, MEDAG, MEGF8, MEX3B, MFHAS1, MFSD12, MGAT4A, MGAT5, MGAT5B, MIA3, MICAL2, MICB, MKI67, MMD, MMP17, MNDA, MOB1A, MPDZ, MPP7, MRPL33, MRPL35, MRPS18A, MRPS23, MRTFA, MS4A1, MSI2, MSL3, MTF2, MTG2, MTHFR, MTHFS, MTOR, MYCL, MYH14, MYOF, N4BP3, NAB1, NABP1, NADK, NAIF1, NBPF10, NCEH1, NCF2, NCK2, NCKAP5, NCOA7, NCOR2, NEDD1, NELL2, NET1, NEU1, NEURL1B, NFATC1, NFIL3, NHERF1, NID1, NKX6-1, NLRP3, NMT2, NOD1, NOTCH2, NPTXR, NR3C1, NR4A2, NR5A2, NRBF2, NRN1, NUDT3, NUF2, NUPR1, OCIAD2, ODF2L, OPA3, ORAI2, OTUD1, P2RX4, PACS1, PADI1, PALM2AKAP2, PAM, PAMR1, PAPOLG, PARD3, PCCB, PCDH18, PCED1B, PCSK6, PCYT1A, PDCD1, PDE3B, PDE4B, PDE4C, PDE7B, PDK3, PDXK, PEBP1, PELI1, PELI2, PEPD, PFDN1, PGS1, PIGB, PIK3AP1, PIK3R5, PIM1, PIP4K2A, PIP5K1C, PJA2, PKDCC, PKP4, PLAAT4, PLCB1, PLCH1, PLCXD1, PLD1, PLEKHO1, PLIN2, PLXNC1, PMEPA1, PNPT1, PNRC1, PODXL, POLQ, POLR2J3, POLR3K, POU2F1, POU2F2, PPARD, PPARGC1A, PPCDC, PPFIBP2, PPP1R15B, PPP1R16B, PPP1R37, PRDM1, PRDM6, PRDX3, PREP, PREX1, PRKACB, PRKAG2, PRKAR1B, PRKCD, PRKCH, PRKCQ, PRMT3, PROC, PRR5L, PRTFDC1, PSMA1, PSMC4, PSPC1, PTBP2, PTBP3, PTEN, PTGER4, PTGIR, PTK2, PTK2B, PTP4A1, PTP4A3, PTPDC1, PTPN1, PTPN12, PTPN2, PTPN4, PTPN9, PTPRC, PTPRM, PTTG1IP, PXK, PYGL, QKI, QPRT, QTGAL, RAB17, RAB20, RAB27A, RAB31, RAB38, RAB3D, RAB4A, RAB8B, RABAC1, RABGEF1, RAC2, RAD23B, RAD51B, RADX, RAI14, RALB, RALGAPA2, RALGAPB, RANBP3, RAP2A, RAPGEF1, RAPGEF6, RASA3, RASA4B, RASGEF1A, RASGRP3, RBCK1, RCAN1, RCAN3, RCSD1, RDH10, RECK, REEP3, REEP5, RELB, RFC1, RGPD1, RGS1, RGS10, RGS2, RGS9, RHBDD2, RHBDF2, RHOB, RHOH, RIF1, RILPL2, RMI2, RNF114, RNF144B, RNF24, RORA, RPRD1B, RPS24, RPTOR, RUMY2, RUMY4, RUNDC1, RUNX1, RUNX3, RXRA, S1PR2, S1PR3, SACK1D, SAE1, SAMSN1, SATB1, SATB2, SAV1, SCAMP1, SCARB1, SCD, SCLT1, SCML4, SDHB, SDK1, SEC61B, SECTM1, SELL, SELPLG, SEMA4D, SEMA6D, SERINC5, SERPINB9, SESTD1, SETBP1, SETD3, SGIP1, SGK1, SGPL1, SH3BP5, SH3GLB1, SH3PXD2B, SH3TC2, SHE, SIAH1, SIK1, SIK3, SIPA1L2, SIPA1L3, SIRPG, SIX2, SKAP1, SLA, SLC12A7, SLC15A1, SLC16A13, SLC19A1, SLC20A1, SLC23A2, SLC25A19, SLC2A13, SLC2A4RG, SLC35D2, SLC38A12, SLC38A6, SLC39A10, SLC43A2, SLC44A1, SLC44A5, SLC45A4, SLC9A2, SLFN12L, SMAD2, SMAD3, SMAD7, SMAP2, SMARCA2, SMARCC1, SMG6, SMG9, SMOX, SMURF2, SMYD3, SNAI1, SNX10, SNX13, SNX30, SNX32, SOCS3, SOD2, SORL1, SOX6, SP4, SPARC, SPATA13, SPEF2, SPIN1, SPIRE1, SPOCK1, SPOCK2, SPPL2A, SPRY2, SPSB1, SPTBN1, SPTBN2, SPTBN4, SRC, SREBF1, SRGAP3, SRGN, SRP9, SRPK2, SSBP2, SSH1, SSH2, ST3GAL2, ST6GAL1, ST6GALNAC5, STARD13, STAT1, STAT3, STAT4, STC2, STIM2, STK10, STK17B, STK3, STK4, STOML1, STON2, STRBP, SUCNR1, SUGCT, SULF2, SUMO2, SUPT3H, SYF2, SYK, SYNDIG1, SYT7, TAB2, TAF1A, TAF4, TAF4B, TAGAP, TANC1, TBC1D1, TBC1D14, TBC1D16, TBC1D22A, TBC1D2B, TBC1D5, TBC1D9, TBL1X, TBX15, TBX21, TCFL5, TCTN1, TET1, TET3, TG, TGFA, TGFBR2, TGFBRAP1, THBS2, THBS4, THEM4, TIGD3, TIGIT, TIMMDC1, TLE3, TLK1, TLR10, TLR5, TM2D3, TMC5, TMC7, TMCC2, TMEM116, TMEM121, TMEM135, TMEM17, TMEM176B, TMEM204, TMEM209, TMEM248, TMEM38B, TMEM92, TMSB10, TMSB4X, TNFAIP3, TNFRSF18, TNFRSF8, TNFSF10, TNFSF18, TNFSF8, TNIK, TNRC6B, TNS3, TOP2A, TP53BP2, TP53INP1, TP63, TPD52, TPST1, TRABD2A, TRAF3IP3, TRANK1, TRERF1, TRIB1, TRIM37, TRIM69, TRIO, TRPM2, TRPM4, TRPS1, TRUB1, TSC22D2, TSFM, TSHZ2, TSPAN15, TTC5, TTLL11, TUG1, TULP4, TVP23A, TYROBP, UACA, UBALD2, UBAP2, UBASH3A, UBASH3B, UBE2E3, UBE2J1, UBTF, UCP3, ULBP2, UNC13B, URB2, USP3, USP43, VAPA, VASP, VAV2, VCAN, VDR, VEGFA, VGLL4, VMP1, VPS18, VPS37C, VPS54, VRK1, WARS1, WAS, WDFY4, WDPCP, WDR33, WDR5, WDR72, WDR81, WDR86, WDTC1, WIPF1, WNT11, WRNIP1, WWTR1, XCR1, XDH, XIAP, XPO1, XPO6, XRRA1, XYLT1, YTHDF2, YWHAQ, YWHAZ, ZBTB32, ZBTB38, ZC3H18, ZC3H7A, ZC3HAV1, ZCCHC14, ZCCHC24, ZCCHC8, ZFHX3, ZFP36L1, ZFP36L2, ZFP64, ZHX2, ZIC5, ZMIZ1, ZNF184, ZNF213, ZNF267, ZNF33B, ZNF367, ZNF469, ZNF608, ZNF710, ZNF787, ZNF831, ZNG1B, ZXDC, ZYX

Column: 41467_2021_24813_MOESM10_ESM.xlsx-Group_6-SYMBOL
Caption: H3K27ac level in an EHD3 enhancer was highly correlated with its expression (r = 0.**8**)  Supplementary Data 8
Genes (495): AADAC, AASDHPPT, ABCD3, ABHD12, ABLIM1, ACACB, ACER3, ACSS1, ADAMTS17, ADAMTS9, ADK, ADORA2B, ADRB2, AFAP1L2, AGR2, AHRR, AIFM2, AK2, AKAP6, ALDH1A1, ALDH3A2, ALG10, ALS2CL, AMACR, AMBRA1, AMOTL1, ANGPT2, ANK2, ANKEF1, ANKRD11, ANKRD50, AOPEP, APCDD1, APMAP, AQP1, ARF3, ARFGAP2, ARHGAP27, ARHGAP35, ARHGAP42, ARHGEF10L, ARHGEF4, ARL4A, ASB7, ASCC2, ATP11B, ATP1A1, ATP1B1, ATP9B, AUNIP, AUTS2, B4GALNT3, BARD1, BARX2, BDH1, BEND7, BIRC3, BLNK, BMP2, BOC, BZW1, C1orf21, C8orf33, C9orf85, CABLES1, CALML3, CASQ2, CASZ1, CCBE1, CCDC3, CCDC34, CCDC85C, CCDC88C, CCL28, CD40, CD47, CDC42EP1, CDH23, CDKN2AIP, CDON, CEL, CELSR1, CFAP184, CFAP20DC, CGNL1, CH25H, CHKA, CHST3, CLDN23, CLIC6, CLIP1, CLN8, CLOCK, CMTM3, CNOT1, COBL, COL17A1, CPEB3, CPEB4, CRABP2, CRCP, CRNN, CSRP2, CXCL14, CYB5A, DACT2, DAPL1, DCAF15, DCUN1D4, DDHD1, DDX10, DEGS2, DGKZ, DHRS2, DIS3L2, DLG2, DNAJB12, DNMT3A, DOCK9, DYNAP, EDN3, EFCAB14, EFNA5, EHD3, EMP1, ETF1, EXPH5, EYA2, FABP4, FABP5, FAM131A, FAM185A, FAM193B, FAM20C, FAM221A, FAM25A, FAM3C, FBXL14, FBXO42, FBXW7, FGFBP1, FGFR2, FHL2, FHOD3, FLNB, FOXL1, FOXL2, FOXN3, FOXP2, FUT8, GADD45A, GAN, GBE1, GFOD2, GGA2, GGACT, GGTA1, GNA11, GNAZ, GOLGA4, GOLGA6L4, GPSM2, GPT2, GPX4, GRIP1, GSDMC, GSR, H1-0, HAAO, HCAR2, HDAC5, HECTD1, HINT3, HIPK2, HIVEP3, HOOK1, HOPX, HS3ST1, ID4, IFNGR2, IGFBP5, IKZF2, IL12A, IL16, IL1RN, IL20RB, IL33, IMPA2, IRF2BPL, ITGB1, ITGB5, ITPR2, ITSN1, JAG1, JDP2, KANK1, KCNK10, KCNT2, KDSR, KIAA1217, KLF4, KLF5, KLF9, KRT15, KRT19, LAMB4, LARS2, LDB2, LGALS2, LGALS3, LGR4, LHPP, LMAN1, LPAR3, LPIN1, LRIG3, LRP2BP, LRRC1, LRRC20, LRRFIP1, LSP1, LTBP2, LURAP1, MAB21L4, MAFB, MAL, MAML3, MAP3K1, MAP3K14, MAP3K9, MAPKBP1, MARK3, MAU2, MBD2, MCEE, MCTP2, MECOM, MED4, MEGF6, MEI1, MET, MICAL3, MLLT1, MPZL1, MRPL37, MRTFA, MRTFB, MT1X, MTUS1, MUC4, MYOM2, NAA40, NAV2, NBL1, NCOA7, NDFIP2, NEDD4L, NFAM1, NFIC, NFIX, NHLH2, NHLRC2, NHSL1, NIBAN2, NKIRAS1, NKPD1, NNMT, NOS1, NOTCH2, NRXN3, NSDHL, NT5C2, NTN1, NTN4, PAK6, PALMD, PAX9, PBX1, PDE10A, PDE4D, PDE7A, PDIA5, PDLIM1, PDLIM3, PDZD8, PEX14, PGM1, PGPEP1, PHLPP1, PIK3C2G, PIK3R1, PIP4K2A, PITX1, PLA2G3, PLA2G4A, PLA2G4D, PLB1, PLIN4, PLK2, PLOD2, PLXDC2, PNRC1, POC1A, POLI, POLR1D, PPARGC1A, PPL, PPM1L, PPP1R3C, PPP2CB, PPP2R5A, PPRC1, PRICKLE2, PRKAG2, PRKCE, PRKCZ, PRPF18, PRPSAP2, PRXL2A, PSORS1C1, PTAFR, PTCD2, PTHLH, RAB10, RAB27B, RAD51B, RAET1E, RANGAP1, RAPGEF1, RAPGEF3, RAPGEF5, RASSF5, RBFOX2, RBMXL1, RBPMS, RDH12, RECQL, REXO1, RFX2, RHBDL2, RIN3, RNASE7, RNF213, RNLS, ROR1, RORA, RP1L1, RPL37A, RPS6KL1, RRAGC, RREB1, RUFY4, SACK1F, SACK1G, SASH1, SAXO6, SBNO2, SCEL, SCGB1A1, SCMH1, SCN4B, SCNN1A, SCNN1B, SEC24A, SEL1L, SGMS1, SH2D4A, SH3BGRL2, SH3PXD2A, SH3RF1, SH3RF2, SHB, SIM2, SIPA1L2, SLC22A23, SLC22A3, SLC28A3, SLC2A5, SLC38A11, SLC39A14, SLC44A3, SLC47A1, SLC66A1, SLC6A1, SLC6A4, SLC6A6, SLC7A1, SLC7A5, SMIM15, SMOC2, SMURF1, SNUPN, SNX19, SNX27, SNX29, SORBS1, SORBS2, SOWAHC, SOX2, SOX6, SPAG16, SPARC, SPATA13, SPIDR, SPINK5, SPTSSA, SRCIN1, SREBF2, SSBP2, ST3GAL1, STAMBPL1, STARD13, STON2, STX12, STX1B, SUFU, SUSD2, SVIL, SYNE1, SYNGR1, SYNJ2, SYNPO2L, SYTL3, TACC1, TAOK3, TBC1D1, TBC1D2, TBC1D2B, TBC1D32, TBC1D4, TCF7L2, TCP11L2, TEAD1, TECR, TEX2, TEX9, TF, TFAP2B, TGFBR3, THADA, THRA, THSD4, TIAM1, TIAM2, TLR3, TLR4, TMED9, TMEM158, TMEM17, TMEM242, TMEM45B, TNFRSF1A, TNIK, TNS1, TNS3, TOB2, TOX, TP63, TPRG1, TRAFD1, TRIM26, TRIM29, TRPV3, TSHZ1, TSLP, TTC27, UBE2G1, UBE4B, UBL3, UQCR10, VPS37B, WASF2, WDR26, WEE1, WNK1, WNT4, WWOX, YBX1, ZBED2, ZBTB7C, ZCCHC24, ZFP36L1, ZHX2, ZMYND8, ZNF18, ZNF232, ZNF366, ZNF395, ZNF462, ZNF589, ZNF608, ZNF621, ZNF682, ZNF853, ZSWIM6

Column: 41467_2021_24813_MOESM18_ESM.xlsx-PDAC_GSE71729-Symbol; 41467_2021_24813_MOESM18_ESM.xlsx-CA_GSE41258-Symbol
Caption: commonly upregulated in all three types of cancers (Supplementary Fig. 15d and Supplementary Data **16**)  Supplementary Data 16
Genes (42): ADAM8, AHNAK, ANO1, ARHGEF1, ARID5A, ATP5F1D, CCDC85C, CCND1, CD34, CD44, CDKN2C, CEBPA, CITED2, CTTN, CWH43, EMP1, EPPK1, FGF3, FOXA1, GRHL2, HSP90AA1, IGF2BP3, IMPA2, IQSEC1, IRX5, ITPR3, KHDRBS2, KLF9, LGALS3, MALL, MEIS1, PMEPA1, PYGB, RASSF2, SMARCA2, SOX4, SOX9, TMC6, TMSB10, VEGFA, VPS37B, WASF2

Column: 41467_2021_24813_MOESM22_ESM.xlsx-ENCODE_data_number-TFs
Caption: cell lines (data available from ENCODE; the data source is provided in Supplementary Data **20**)  Supplementary Data 20
Genes (8): ESRRA, ETS1, IRF2, NFE2L2, RELA, RXRA, ZEB1, ZNF519

Column: 41467_2021_24813_MOESM22_ESM.xlsx-IRF2_H3K27ac-SYMBOL
Caption: cell lines (data available from ENCODE; the data source is provided in Supplementary Data **20**)  Supplementary Data 20
Genes (122): ABT1, ABTB2, ACADVL, ADAMDEC1, ADAP1, ALDH5A1, ARHGAP23, ATP6V1B2, B3GNT7, BCL6, C4BPA, C9orf152, CARD10, CARD9, CCND3, CEBPA, COLGALT2, COPS8, CTNNB1, CTSB, DCAF11, DHRS3, DLD, DNAH17, DOC2B, EIPR1, EPCAM, EPS8L3, ERRFI1, EVX2, FN1, FNIP2, FOXQ1, GFI1, GPR37L1, ID2, IGF2BP3, IGFL4, IKZF3, IL21R, ITGAE, KIF14, KIF22, LAS1L, LINGO3, LRMDA, LRRFIP1, LRRK1, MAFK, MFSD12, MMP17, MORN3, MRPL33, MRPS18A, MTG2, MYH14, MYO1A, NCR2, NFIL3, NOL4L, NSG1, NTRK1, OR1F1, PAQR8, PCK1, PEPD, PER2, PIK3AP1, PRKAR1B, PSMA1, PTP4A3, QPRT, RAB17, RALB, REG3G, RHBDF2, RIPOR2, RMI2, RUFY1, RUNX3, RXRA, SATB2, SCARB1, SCD, SCML4, SEPTIN9, SHC4, SLC12A7, SLC25A19, SLC35D2, SLC35D4, SLC38A12, SLC38A2, SLC43A2, SLC45A1, SMAP2, SMARCC1, SNAI1, SRSF10, STAT3, STON2, SUSD1, TAF4, TBC1D16, TBC1D5, TCFL5, TCIM, TMC7, TMSB10, TNFSF8, TNS1, TOP2A, TPD52, TRIB1, TTBK1, UACA, UBE2T, USP3, USP7, VEGFA, ZFHX3, ZXDC

Column: 41467_2021_24813_MOESM22_ESM.xlsx-RELA_H3K27ac-SYMBOL
Caption: cell lines (data available from ENCODE; the data source is provided in Supplementary Data **20**)  Supplementary Data 20
Genes (203): ABCA1, ABCB4, ACKR3, ADORA2A, AGPAT5, AMPD3, ANK2, ANKRD33B, ANKRD44, ANKRD55, ANXA4, ANXA6, APBB1IP, APOBEC3G, ARHGAP15, ASMTL, ATF7IP2, ATOX1, ATXN1L, BANP, BCL2A1, BCL2L11, BCL6, BCOR, BICDL1, BLK, BTG1, C12orf42, CASR, CCND2, CCR6, CD37, CD83, CDK5R1, CEBPA, CELF2, CLIC5, CLSTN1, CLTCL1, CRYBG1, CXCL13, CXCL8, CXCR4, CXCR5, CYTH1, CYTH4, DAOA, DOCK4, DRC10, DTX1, DUSP10, DUSP4, EMID1, ENPP6, EPCAM, ERRFI1, ETS1, ETV6, EZH2, FAM9C, FCRL3, FNBP1, FNDC3B, GAB2, GALNT2, GATD3, GLCCI1, GMPR, GPBP1, GPR132, GPR137B, GPR25, GPR68, GRHPR, GSN, GTF2I, HBS1L, HERPUD2, HIVEP1, HLA-DRA, HOXC6, ICA1, IER5, IFNGR2, IKZF1, IKZF3, IL17REL, IL40, IL4I1, IL6, ILDR1, INAVA, INPP5F, IRF2, IRF2BPL, ITGB6, KCMF1, KIAA0040, KLHL6, LAPTM5, LCP1, LIME1, LIMS1, MAP3K8, MAP4K4, MARF1, MAST3, MCM3, MFHAS1, MGAT5B, MOB1A, MSI2, NABP1, NAIF1, NCOR2, NID1, NLRP3, NR3C1, NR5A2, ORAI2, PAG1, PAPOLG, PAQR8, PCYT1A, PIK3R5, PLCG2, POU2F2, PPCDC, PPM1N, PPP1R15B, PPP1R2C, PREX1, PRKCH, PTEN, PTK2B, PTPN1, PTPRC, RAB27A, RAB5IF, RAB8B, RALGAPA2, RAPGEF6, RASA3, RGS1, RHOH, RMI2, RPRD1B, RSPH1, RUNX3, RYR1, S1PR2, SEC61B, SEL1L3, SELPLG, SEPTIN9, SHQ1, SIPA1L3, SLAMF1, SLAMF6, SLC1A3, SLC25A19, SLC9A8, SMAP2, SOCS3, SORL1, SOX9, SP4, SPSB1, SREBF1, SSH2, ST6GAL1, STAT4, SULT1C2, TAGAP, TBC1D5, TCF3, TERB2, TLK1, TLR1, TLR10, TMSB4X, TNFAIP3, TNFRSF8, TNRC18, TPD52, TPK1, TRAF3IP3, TRANK1, TRIM37, UACA, UBE2J1, ULBP2, VPS37C, WDR81, XCR1, XPO1, XYLT1, ZBTB32, ZC3H12D, ZCWPW1, ZDHHC14, ZHX2, ZMIZ1

Column: 41467_2021_24813_MOESM22_ESM.xlsx-RXRA_H3K27ac-SYMBOL
Caption: cell lines (data available from ENCODE; the data source is provided in Supplementary Data **20**)  Supplementary Data 20
Genes (156): A4GALT, ABT1, ABTB2, ACHE, ADAP1, AGO2, AKAP13, ALDH5A1, ARHGAP18, ASMTL, ATF7IP2, ATP1B1, BAZ1A, BCL11A, BCL6, BCL7A, BIRC7, C4BPA, CARD9, CCR6, CEBPA, CEP131, CHST15, COMMD7, COPS8, CRTC1, CTNNB1, CTSB, CXCR5, DHRS3, DLD, DNAH17, DOC2B, DOCK4, EGR1, EIF5, EIPR1, ELL, ELOA, EPS8L3, ERRFI1, FAM107B, FOXK1, FOXL1, FOXQ1, GAP43, GDF15, GFI1, GMDS, GOLGA8S, GPR37L1, HOXC9, HOXD12, HPCAL1, HS6ST1, IGF2BP3, IKZF3, IL21R, ITGAE, KIAA1755, KRT80, LRRFIP1, LRRK1, LYST, MAFK, METTL27, MFHAS1, MFSD12, MGAT4A, MGAT5B, MMP17, MRPL33, MRPS18A, MTG2, MYO1A, N4BP3, NAB1, NOL4L, NPTXR, NSG1, NTRK1, PAQR8, PCK1, PDCD1, PDE4C, PEBP1, PIK3AP1, PLD1, PLXDC1, PPCDC, PRKAR1B, PRKCH, PTP4A3, PTPN1, PTPRM, RAB17, RAI1, RALB, REG3G, RORA, RPRD1B, RUNX3, S1PR2, SAMHD1, SARDH, SATB2, SCARB1, SCD, SEPTIN9, SH3BP4, SLA, SLC12A7, SLC23A2, SLC25A19, SLC35D2, SLC35D4, SLC38A2, SLC43A2, SLC45A1, SMAD7, SMAP2, SMIM24, SMOX, SNAI1, SRC, STBD1, STON2, SUSD1, TAF4, TBC1D1, TBC1D16, TCFL5, TESC, TEX19, TMC7, TNFSF8, TNS1, TNS3, TPD52, TPST1, TRIB1, UACA, UCN3, USP3, USP7, VPS18, WDPCP, WDR86, WNK2, WNT11, XCL2, XIAP, ZCCHC14, ZFHX3, ZFP36L2, ZNF608

Column: 41467_2021_24813_MOESM22_ESM.xlsx-ZEB1_H3K27ac-SYMBOL
Caption: cell lines (data available from ENCODE; the data source is provided in Supplementary Data **20**)  Supplementary Data 20
Genes (63): ABT1, ACADVL, ADORA2A, AGPAT5, APBB1IP, ATP6V0C, BCL6, BCOR, CBLB, CD244, CD37, CD6, CD83, CELF2, CEP131, CXCR4, DTX1, EHMT1, FAM78A, FSCN1, GDPD5, GFI1, GRHPR, IL12RB1, IL2RA, IL2RB, LDLRAD4, LRRK1, MAP3K8, MAST3, MEAK7, MGAT5, MKI67, MKLN1, MRPS18A, N4BP3, NAIF1, NID1, NLRP3, PAPOLG, PAQR8, PLCG2, POLR3K, RAB35, RASA3, RASSF3, RHOH, RUNX3, S1PR2, SELPLG, SIK1, SIPA1L3, SKAP1, SPSB1, ST6GAL1, TAGAP, TLR10, TMEM121, TMEM131L, TMEM209, TMSB10, TRAF3IP3, UBE2T

Column: 41467_2021_24813_MOESM7_ESM.xlsx-SE_in_Nor-SYMBOL
Caption: evidence suggest that SEs are enriched in cancer signatures as a hallmark in multiple cancers23,2**5**  Supplementary Data 5
Genes (351): ABHD2, ABLIM1, ABR, ACTG1, AHNAK, AKNA, AMN1, ANKRD11, ANP32A, ANXA11, ANXA2, AOPEP, AQP3, ARF6, ARID1A, ARID2, ARID5B, ATP2B4, ATP5F1D, AZIN1, B4GALT1, BAG3, BAIAP2, BCKDK, BCL11A, BCL11B, BCL2L1, BCL3, BCL6, BCOR, BICD2, BICRAL, BOC, BRD2, C10orf105, C1orf116, C6orf132, CA12, CAPN12, CAPN2, CAPZB, CASZ1, CCDC12, CCDC57, CCDC69, CCDC88C, CCR7, CD300A, CD44, CD82, CD9, CDC42EP1, CDKN1B, CEBPD, CELSR1, CFLAR, CHIT1, CIC, CISH, CLCF1, CMIP, CNOT12, COQ8B, CPEB2, CRTC2, CSNK1D, CSRP1, CSTB, CTNND1, CUEDC1, CXXC5, CYTH1, DAB2IP, DAD1, DCUN1D4, DDIT4, DDX6, DENND2D, DENND3, DGKA, DHRS3, DNAJB6, DRC8, DSP, DUSP1, EDAR, EEIG1, EFNA1, EGFR, EHF, ELF3, EPHA2, ERCC1, ERF, ESYT2, ETS2, EVA1C, FAAP20, FAT2, FEM1B, FGFR3, FKBP5, FLOT1, FOS, FOSL2, FOXA1, FTH1, GATD3, GLTP, GNAI2, GPC1, GPT2, GRHL3, GRK2, GSN, GTF2I, HAAO, HDAC7, HDGF, HES1, HIVEP2, HK1, HMGA1, HNRNPUL1, HOXA2, HSPA1A, HSPB1, HSPG2, IER5, IER5L, IFFO1, IFNGR2, IGSF9, IKZF3, IL1R2, IL4R, IL6R, IMPA2, IPPK, IRF2BPL, ISG20, ITGB7, ITPKB, ITPRIP, ITPRIPL2, JAG1, JUNB, JUP, KCNN4, KDM6B, KLF13, KLF3, KLF5, KLF6, KLF9, KLHL21, KRT78, KRT80, LAMA5, LDLR, LGALS3, LHFPL7, LHPP, LIMK2, LITAF, LMNA, LRRFIP1, LTBR, LY86, LYST, MAL, MAP3K14, MAPKBP1, MBP, MCL1, MDM4, MEF2D, MEIS1, MICALL1, MNT, MOB3A, MTUS1, MXD1, MYC, MYH9, MYOF, NAB2, NBPF10, NCK2, NCOR2, NDST1, NECTIN1, NFIB, NFIC, NFIX, NFKBIA, NHSL3, NIBAN2, NINJ1, NINJ2, NNMT, NOTCH2, NR1D1, NR4A2, NRARP, OR4C46, OSM, PAX9, PCDH1, PDCD4, PEDS1, PER1, PER2, PERP, PGC, PHF19, PHYHD1, PIEZO1, PIK3IP1, PIM3, PITX1, PKP1, PLA2G6, PLB1, PLEC, PLEKHG3, PLEKHG6, PLS3, PLXNB2, POTEA, PPIF, PPL, PPP1R18, PRCD, PRDM1, PTK2B, PTMA, PTP4A2, PTPRF, PWWP2B, QTGAL, RAB10, RAC1, RAD51B, RAI1, RALGDS, RAPGEF1, RARA, RASSF5, RIN2, RNF44, ROCK1, RREB1, RUNX1, S100A10, S100A11, S100A16, SACK1F, SACK1G, SAP30BP, SBNO2, SDC1, SDC4, SEMA3F, SEMA4B, SEMA4C, SEMA4D, SERP2, SETD1B, SFN, SH2D6, SH3BGRL3, SH3BP2, SH3GL1, SHB, SIK1, SIM2, SKIDA1, SLC22A23, SLC45A4, SLC6A6, SLC7A1, SLC7A5, SLC9A8, SMAD3, SMAD7, SOCS3, SOX2, SP1, SPEN, SPIDR, SPIN4, SPINT2, SPNS2, SPTBN1, SREBF1, STK24, STK40, STN1, STX10, SUN1, SUSD6, TAF1B, TBC1D22A, TEX44, TFAP2B, TGIF1, THADA, THSD4, TM4SF1, TMBIM1, TMEM140, TMSB4X, TNFAIP2, TNFSF10, TNIP1, TNRC18, TOB1, TPM4, TRAF3IP2, TRAPPC3, TREX1, TRIM29, TRIM69, TRIM8, TSC22D3, TSHZ2, TSKU, TSPAN14, TXNIP, TYMP, UBALD2, UBE2D3, UBE2H, USP3, VASP, VDAC2, VPS37B, WASF2, YWHAZ, ZBTB1, ZBTB38, ZBTB7A, ZBTB7B, ZBTB7C, ZC3H4, ZFP36L1, ZMIZ1, ZNF395, ZNF710, ZXDA

Column: 41467_2021_24813_MOESM7_ESM.xlsx-SE_in_EC-Gene
Caption: evidence suggest that SEs are enriched in cancer signatures as a hallmark in multiple cancers23,2**5**  Supplementary Data 5
Genes (595): A4GALT, ABHD2, ABR, ACSS1, ACTB, ACTG1, ADAM8, ADGRE5, ADM, AGTRAP, AHNAK, AKNA, ALDOA, AMN1, ANAPC16, ANKDD1A, ANKRD11, ANKRD9, ANO1, ANP32A, ANP32B, ANXA11, ANXA2, AOPEP, AQP3, ARAP1, ARF1, ARF6, ARHGAP25, ARHGEF2, ARID1A, ARID2, ARID5B, ARRB1, ARRDC2, ATN1, ATP1B1, ATP2B4, ATP5F1D, AZIN1, B4GALT1, B4GALT5, BAG3, BAIAP2, BANP, BAZ2A, BCKDK, BCL11A, BCL11B, BCL2L1, BCL3, BCL6, BCOR, BICD2, BICRAL, BMF, BRD2, BRI3, BTBD19, C10orf105, C1orf116, C6orf62, C9orf50, CAPN12, CAPN2, CAPZB, CASZ1, CBX3, CCDC12, CCDC57, CCDC69, CCDC88C, CCND1, CCR7, CD300A, CD44, CD63, CD74, CD9, CDC25B, CDC42EP1, CDK13, CDKN1B, CDKN2C, CEBPA, CEBPB, CEBPD, CELF2, CELSR1, CFAP126, CFLAR, CHD3, CHIT1, CHST11, CIC, CISH, CLCF1, CLCN6, CLDN1, CLDN4, CLK1, CMIP, CNOT6L, COQ8B, COX20, CPEB2, CPT1A, CRTC2, CRYAA, CSNK1A1, CSNK1D, CSRNP1, CSRP1, CSTB, CTBP2, CTDSP2, CTNND1, CTSB, CTSD, CTSZ, CTTN, CUEDC1, CWH43, CXCR4, CXXC5, CYTH1, DAB2IP, DAD1, DDIT4, DDR1, DDX3X, DDX6, DEFB131B, DENND2D, DENND3, DGKA, DHRS3, DIDO1, DNAJB1, DNAJB6, DRC8, DSP, DTX2, DUSP1, DUSP6, EDAR, EDN2, EDN3, EEF1A1, EEIG1, EFHD2, EFNA1, EGFL7, EGFR, EHF, ELF3, ELL, EML4, EPHA2, ERCC1, ERF, ERRFI1, ESYT2, ETS1, ETS2, ETV6, F11R, FAAP20, FAM78A, FASN, FCGR2A, FCGR3A, FCGR3B, FCHSD2, FEM1B, FGF3, FGFR3, FJX1, FKBP5, FLOT1, FMNL1, FNDC3B, FOS, FOSL2, FOXA1, FOXO3, FOXP1, FSCN1, FTH1, FTL, FYB1, FYCO1, GABARAP, GATA5, GATD3, GFOD1, GNA13, GNAI2, GNAS, GPBP1, GPCPD1, GPR132, GPR25, GRHL2, GRHL3, GRK2, GRK5, GSN, GTF2I, GTF2IRD1, GTF2IRD2B, H2AC15, H2AC21, H2AC6, H3-3A, H3C14, HAAO, HCST, HDAC4, HDAC7, HDGF, HES1, HIVEP2, HK2, HLA-A, HLA-DRB1, HMGA1, HNRNPF, HNRNPU, HNRNPUL1, HOXA2, HSP90AA1, HSP90AB1, HSPA1A, HSPA8, HSPB1, HSPE1-MOB4, HSPG2, ID2, ID3, IER5, IER5L, IFFO1, IFITM2, IFITM3, IFNGR1, IFNGR2, IGSF9, IKZF3, IL10RA, IL1R2, IL4R, IL6R, ING1, INPP5D, INTS1, IPPK, IQANK1, IQSEC1, IRAK2, IRF1, IRF2, IRF2BPL, IRF6, IRX4, ISG20, ITGA5, ITGA6, ITGB6, ITGB7, ITPKB, ITPRIP, ITPRIPL2, JADE2, JAG1, JUNB, JUP, KBTBD2, KCNN4, KDM2A, KDM6B, KLF10, KLF13, KLF3, KLF6, KLF7, KLF9, KLHDC7B, KLHL21, KRT78, KRT80, LAMA5, LAMB3, LAPTM5, LASP1, LDLR, LEPROTL1, LGALS3, LHPP, LIMK2, LITAF, LMNA, LMO4, LPCAT1, LRP5, LRRFIP1, LTBR, LY86, LYST, LYZ, MAP2K3, MAP3K8, MBD6, MBP, MCF2L, MCL1, MDM4, MEF2A, MEF2D, MEIS1, MICALL1, MLLT11, MMP14, MMP25, MNT, MOB3A, MPDU1, MRPL33, MSN, MUC1, MXD1, MYC, MYEOV, MYH9, MYOF, N4BP1, NAB2, NARF, NBPF10, NCF2, NCK2, NCOA2, NCOR2, NDRG1, NDST1, NECTIN1, NECTIN4, NEDD9, NEK6, NFIB, NFIX, NFKBIA, NFX1, NHSL3, NIBAN2, NINJ1, NINJ2, NIPBL, NOTCH2, NR1D1, NR3C1, NR4A1, NR4A2, NRARP, NRP2, NUMA1, OGDH, OR4C46, OSM, OVOL1, PBX2, PCDH1, PDCD4, PDE4B, PDLIM4, PEDS1, PER1, PERP, PFN1, PGAM1, PGC, PHF19, PHYHD1, PIK3IP1, PIM3, PKM, PKP1, PLA2G4E, PLA2G6, PLB1, PLEC, PLEKHG3, PLEKHG6, PLP2, PLS3, PLXNB2, PMEPA1, PMVK, PNRC1, POTEA, PPIF, PPP1CB, PPP1R15A, PPP1R18, PPP1R9B, PPTC7, PRCD, PRDM1, PRKD2, PROC, PRXL2B, PSMB9, PTGES3, PTK2B, PTMA, PTP4A2, PTPA, PTPN1, PTPRC, PTPRF, PUS10, PWWP2B, PYGB, QTGAL, RAB10, RAB11FIP1, RAC1, RAD51B, RAI1, RALGDS, RAP2B, RAPGEF1, RARA, RASA3, RASSF2, RASSF5, RBM39, RELT, RHOB, RHOH, RIN2, RND3, RNF19A, RNF19B, RNF213, RNF44, ROCK1, RPS16, RREB1, RTN4, RUNX1, S100A10, S100A11, S100A16, S100A2, SAP30BP, SBNO2, SDC1, SEC14L1, SELPLG, SEMA4B, SEMA4C, SEMA4D, SEPTIN9, SERP2, SETD1B, SFN, SH2D6, SH3BGRL3, SH3BP2, SH3TC1, SHB, SIK1, SIPA1L3, SIRPA, SLA, SLC12A7, SLC16A5, SLC1A2, SLC43A2, SLC45A4, SLC6A6, SLC9A8, SMAD3, SMAD7, SMAP2, SMCHD1, SNX5, SOCS3, SOD2, SOX2, SOX4, SP1, SP3, SPEN, SPHK1, SPI1, SPIDR, SPIN4, SPINT2, SPSB1, SPTBN1, SQOR, SQSTM1, SRC, SREBF1, SSC4D, SSH1, STAG2, STK17B, STK24, STK40, STN1, STX10, STX16, SUSD6, SYNPO, TACSTD2, TAF1B, TBC1D14, TBC1D2, TBC1D22A, TBL1XR1, TET3, TEX44, TGIF1, THEMIS2, TK2, TLE3, TM4SF1, TMBIM1, TMEM140, TMSB10, TMSB4X, TMX3, TNFAIP2, TNFAIP8, TNFSF10, TNIP1, TNRC18, TNS4, TOB1, TOB2, TPCN2, TPM4, TRAF3IP2, TRAPPC3, TREX1, TRIB1, TRIB2, TRIM16, TRIM29, TRIM44, TRIM69, TRIM8, TSC22D2, TSHZ2, TSKU, TSPAN14, TXNIP, TYMP, UBALD2, UBE2D3, UBE2H, UBE2R2, UBTF, USP3, USPL1, VASP, VAV2, VDAC2, VGLL4, VPS37C, WASF2, WDR74, WSB2, XBP1, XPO1, YWHAZ, ZBTB1, ZBTB38, ZBTB7A, ZBTB7B, ZC3H4, ZC3HAV1, ZFAND5, ZFP36L1, ZFP36L2, ZMIZ1, ZNF395, ZNF462, ZNF526, ZNF710, ZXDA, ZYX
